Paper: PMC4871487
Source: Rummagene, which extracts columns of genes from supplementary tables. Genes are given as human symbols even where the study used another organism, and not in the table's order.

Column: pone.0155354.s003.xlsx-Sheet1-Table_S3_Log_fold_changes_and_associated_p-values_for_RBPs_that_are_differentially_expressed_in_at_least_one_of_the_13_cancers
Caption: edgeR to identify differentially expressed genes across the matched samples for each cancer (see **S3 Table**)  Differential expression of RBPs across the 13 cancer types.This table contains the log fold changes and the corresponding FDR-corrected p-values for RBPs (plotted in Fig 2).(XLSX)  Click here for additional data file
Genes (66): A1CF, ANKHD1, CNOT4, CPEB2, CPEB4, DAZAP1, ELAVL1, ENOX1, ESRP2, FMR1, FUS, FXR1, HNRNPA1, HNRNPA1L2, HNRNPA2B1, HNRNPAB, HNRNPC, HNRNPL, HNRNPR, IGF2BP2, IGF2BP3, KHDRBS1, KHDRBS2, KHDRBS3, KHSRP, MBNL1, MSI1, PABPC1, PABPC3, PABPC4, PABPC5, PABPN1, PCBP2, PCBP3, PPRC1, PTBP1, QKI, RALY, RBM24, RBM28, RBM3, RBM38, RBM4, RBM42, RBM47, RBM5, RBM6, RBM8A, RBMS1, RBMS3, RBP1, RSF1, SAMD4A, SART3, SFPQ, SNRNP70, SNRPA, SRP54, TIA1, TUT1, U2AF2, YBX1, YBX2, ZC3H14, ZCRB1, ZFP36

Column: pone.0155354.s005.xlsx-Sheet1-Table_S5_List_of_all_candidate_regulators
Caption: is found to be differentially expressed (complete list of candidate regulators is available in **S5 Table**)  List of all candidate regulators.Full list of the names, types and LFCs of candidate regulators are displayed.(XLSX)  Click here for additional data file
Genes (110): ATF4, BHLHE40, BSX, CDX1, CENPB, CNOT4, CPEB4, E2F1, EGR1, ELAVL1, ELK3, ELK4, EMX1, ERG, ETV6, EVX2, FMR1, FOXO3, FUS, FXR2, G3BP2, GCM2, GLIS1, HEY2, HNF1B, HNRNPC, HNRNPH2, HNRNPK, HOXD12, ID4, IGF2BP2, IGF2BP3, IRF1, KHDRBS3, KLF14, KLF16, KLF5, LIN28A, MAFF, MAFG, MATR3, MEF2C, MEOX2, MSI1, MSX2, MTF1, MYBL2, NEUROG2, NFIA, NFKB2, NFYA, NR3C1, NR3C2, NR4A2, NRF1, OTX2, PABPC4, PABPN1, PAX3, PAX4, PAX9, PCBP1, PCBP2, PITX3, POU4F3, POU6F1, PPARG, PTBP1, PUM2, RALY, RBM4, RBM45, RBM6, RBM8A, RBMS1, REL, REST, RFX5, RORA, RREB1, SART3, SFPQ, SNAI2, SNRNP70, SOX4, SOX8, SP2, SP3, SREBF1, SREBF2, TARDBP, TBP, TBX15, TBX2, TCF3, TCF4, TCF7L2, TEAD4, TFAP4, TFE3, TP53, YBX1, YY1, ZBTB33, ZC3H14, ZCRB1, ZIC1, ZNF143, ZNF263, ZNF740
